Paper: PMC13784124
Gene lists read by software from the paper's tables and supplementary files (Rummagene). Names were converted to human gene symbols, whatever the organism studied; row order is not kept.

Column: es6c08309_si_001.pdf-0-CompID
Genes (5): BAG6 GPANK1 PRB3 C6orf47 CLIC1
